Gene lists read by software from the paper's tables and supplementary files (Rummagene). Names were converted to human gene symbols, whatever the organism studied; row order is not kept.

Genes (13): AP4M1 ATP13A2 COASY CP CRAT DCAF17 FA2H GTPBP2 PANK2 PLA2G6 REPS1 SCP2 WDR45
Column: antioxidants-09-00313.nxml--Gene

Paper: PMC7222183
